Paper: PMC7132172
Source: Rummagene, which extracts columns of genes from supplementary tables. Genes are given as human symbols even where the study used another organism, and not in the table's order.

Column: mmc1.docx-0-ABCC8
Genes (40): KCNE1, RYR2, FGF13, ACTN2, IRX3, KCNQ1, PXDNL, TRPM4, HCN2, SCN8A, CALM2, MYOZ3, PCP4, KCNK1, DLG1, EMD, KCNJ8, CACNB2, SEMA3A, KCNJ3, CACNG6, AKAP9, GATAD1, MYL2, KCNE4, NKX2-5, CRYAB, TNNI3, CACNA1C, TGFB3, DSC2, TBX20, KCNK17, SMYD1, CAV3, RANGRF, LDB3, SCN1B, PLN, JUP

Column: mmc1.docx-0-ABCC9
Genes (40): PCSK9, TNNT2, KCNQ2, MYBPC3, TBX3, SEMA3C, NOS1AP, TRPV3, CACNB3, LIMS1, SMYD2, SCN9A, PRKAG2, ACTN2, KCNA4, CBFB, DMD, GJA5, SCN2B, KCNJ4, KCNH2, SCN1A, TMEM43, DSG2, MYPN, HCN4, CACNA2D1, KCNK3, MYL3, CSRP3, FHL1, KCNJ11, ANK2, EYA4, CACNG7, KCNE5, IRX5, RBFOX1, KCNN1, CALR3

Column: mmc1.docx-0-ACTC
Genes (39): HEY2, DPP6, NEBL, CACNB4, CASQ2, CACNG8, CACNA2D2, JPH2, LAMA4, TBX5, KCNIP2, FBN1, DSP, KCNJ5, MYLK2, KCNE2, SCN3B, RBM20, KCNA5, LIMS2, TTN, PSEN1, TMPO, SGCD, PDLIM3, SCN10A, GLA, NOTCH1, ANKRD1, KCNJ12, FKBP1A, CTF1, TPM1, SNTA1, SCN5A, KCNN2, LMNA, KCNK6, MYH6

Column: mmc1.docx-0-ACTC1
Genes (39): KCNJ6, SLMAP, NPPA, SCN4B, RGS4, TNNC1, ILK, TRDN, DTNA, CACNB1, MYOZ2, FKBP1B, SCN7A, TTR, PKP2, DES, DPP10, MYH7, LAMP2, KCNN3, GATAD1, CAV1, CACNG4, LMNA, BAG3, TCAP, KCNJ14, NEXN, CALM1, KCND3, GPD1L, FGF12, SCN11A, KCNJ2, JUNB, KCNK9, PSEN2, AGTR1, KCNE3
